Source: Rummagene, which extracts columns of genes from supplementary tables. Genes are given as human symbols even where the study used another organism, and not in the table's order.

Genes (10): USH1G CLRN1 ADGRV1 FOXI1 USH1C CDH23 MYO7A PCDH15 USH2A SLC26A4
Column: Table1.DOCX-0-Syndromic_30_1
Caption: Click here for additional data file

Paper: PMC9623256
